Paper: PMC13724721
Source: Rummagene, which extracts columns of genes from supplementary tables. Genes are given as human symbols even where the study used another organism, and not in the table's order.

Column: 41467_2026_78130_MOESM3_ESM.xlsx-Supp_Data_1-Supplementary_Data_1_Differentially_expressed_genes_enriched_in_novel_versus_pre-existing_T_cell_clones_in_tumor_biopsies
Genes (79): ADGRE5, ALOX5AP, AOAH, APOBEC3G, B2M, BATF, CBLB, CCL4, CCL5, CD53, CD63, CD8A, CD8B, CD99, CEMIP2, CLEC2B, CORO1B, CST7, CTLA4, CTSC, EEF1A1, EEF1B2, EEF1G, EIF3E, FXYD5, GSTP1, GUK1, GZMA, GZMB, GZMH, GZMK, GZMM, HCST, HINT1, HLA-DPB1, HLA-F, HSPB1, ICOS, ID2, JUNB, LDHB, LITAF, LTB, LY6E, NKG7, NPM1, PABPC1, PARP8, PAXX, PLAAT4, PRDX2, PTPRC, RAP1B, REEP5, RNASET2, RPL10, RPL11, RPL12, RPL18, RPL22, RPL24, RPL32, RPL34, RPL36, RPL5, RPL8, RPL9, RPLP0, RPS13, RPS28, RPS3A, RPS4X, RPS5, RPS8, RUNX3, SMAP2, SYTL3, THEMIS, TUBA4A

Column: 41467_2026_78130_MOESM3_ESM.xlsx-Supp_Data_2-Supplementary_Data_2_Genes_with_increased_expression_over_time_in_peripheral_blood_mononuclear_cell_samples
Genes (8): ARID5B, CAMK2D, CD74, HLA-DMA, HLA-DQA1, HLA-DQB1, HLA-DRA, HLA-DRB1
